Source: Rummagene, which extracts columns of genes from supplementary tables. Genes are given as human symbols even where the study used another organism, and not in the table's order.

Genes (11): ARPC3, FYRD1, HIRA, HIVEP2, HNRNPA1, MAGOH, MYO10, NBPF10, NR1D2, NUCKS1, PDIA3
Column: v1.xml-Table_2-Gene_Symbol

Paper: PMC4618674
